Paper: PMC4501553
Gene lists read by software from the paper's tables and supplementary files (Rummagene). Names were converted to human gene symbols, whatever the organism studied; row order is not kept.

Column: pone.0130773.s002.xlsx-Sheet1-Unnamed_7
Caption: Genomic DNA was extracted (Qiagen DNAEasy kit) from 57 individual mosquitoes (**S1 Table**)  Per-individual detail of the number of sequence reads and unique stacks genotyped.(XLSX)  Click here for additional data file
Genes (9): ASAH1 CALR MCAT MGAM SP1 SP2 SP3 STS TDO2
